Paper: PMC13538855
Gene lists read by software from the paper's tables and supplementary files (Rummagene). Names were converted to human gene symbols, whatever the organism studied; row order is not kept.

Column: v1.xml-TABLE_1-Gene
Genes (44): ABCB1, ABCG2, ACHE, ALB, APOD, AR, BAX, BCL2, CASP3, CASP9, CAT, CCND1, CD93, CDKN1A, CYP19A1, CYP3A4, DNMT1, DNMT3A, DNMT3B, E2F1, EIF2S1, EMILIN1, ESM1, FLT1, FOS, GLUL, GPT, GREB1, HMOX1, HOXA10, HSP90AA1, IL1B, MAPK1, NFE2L2, PGR, PLVAP, PPOX, PTEN, STAR, TET3, TJP1, TNF, TP53, WNT5A

Column: v1.xml-TABLE_3-MCC
Genes (10): ALB, BCL2, CASP3, CCND1, FOS, HSP90AA1, IL6, PTEN, TNF, TP53

Column: v1.xml-TABLE_3-Degree; v1.xml-TABLE_3-Closeness
Genes (10): ALB, BCL2, CASP3, CCND1, ESR1, IL1B, IL6, PTEN, TNF, TP53

Column: v1.xml-TABLE_3-Betweenness
Genes (10): ALB, BCL2, CASP3, ESR1, GPT, HMOX1, IL1B, IL6, TNF, TP53

Column: v1.xml-TABLE_3-DMNC
Genes (10): AR, BAX, CASP9, CDKN1A, E2F1, HMOX1, HSP90AA1, IL10, MAPK1, TJP1

Column: v1.xml-TABLE_5-TF
Genes (6): ESR1, GATA2, NR1I2, NR5A1, SOX7, ZBED6

Column: Table2.xlsx-Hoja1-Supplementary_Table_S2_Differentially_expressed_genes_incorporated_from_GEO2R_transcriptomic_analyses; Table2.xlsx-Hoja2-Symbol
Genes (7): APOD, CD93, EMILIN1, ESM1, FLT1, GREB1, PLVAP

Column: Table3.xlsx-April_30_-_May_18-Unnamed_2
Genes (24): AHRR, ATF3, BCL6B, CEBPA, EGR1, ERG, ESR1, GATA2, HOXD10, JUN, NANOG, NFKB1, NFKB2, NR1I2, NR4A1, NR5A1, PGR, SNAI1, SOX7, TF, TP53, TWIST2, ZBED6, ZNF275
